Source: Rummagene, which extracts columns of genes from supplementary tables. Genes are given as human symbols even where the study used another organism, and not in the table's order.

Genes (14): SC5D SCD MC5R HMGCS1 DHCR7 SREBF1 FAR1 HMGCR DHCR24 FASN FDFT1 ACACA SCD5 SQLE
Column: JOCD-24-e70392.nxml-TABLE_1-Gene_symbol

Genes (7): FLG ORAI1 MMP1 KRT10 BDNF KRT1 DCBLD1
Column: JOCD-24-e70392-s002.docx-0-Gene_Symbol

Paper: PMC12512502
